Paper: PMC9492672 (part 5 of 35)
Gene lists read by software from the paper's tables and supplementary files (Rummagene). Names were converted to human gene symbols, whatever the organism studied; row order is not kept.

Column: 41467_2022_33140_MOESM5_ESM.xlsx-322320_3_data_set_6842449_rh6lh-MIC_PG_m9
Caption: segregation, we identified pathways that are differentially weighted in each microglia subtype using gene module**2**  Supplementary Data 2
Genes (368): ACSS3, ADGRL2, AFF3, ALG6, ALMS1, ANGPTL1, ANLN, ANP32B, ANP32E, APBA2, ARHGAP11A, ARHGEF39, ARMH2, ART1, ART5, ASMT, ASPM, ASPN, ATAD2, ATP10A, AURKA, AURKB, AUTS2, BACH2, BAHCC1, BARD1, BCL11A, BCL7A, BORA, BRCA1, BRCA2, BRIP1, BSG, BUB1, BUB1B, C10orf143, CBX5, CCDC138, CCDC14, CCDC158, CCDC18, CCDC3, CCDC85C, CCDC88A, CCN2, CCNB1, CCNF, CD37, CDC20, CDC25C, CDC27, CDC45, CDC6, CDCA2, CDCA5, CDCA7L, CDCA8, CDH4, CDIN1, CDK1, CDK5RAP2, CDKN3, CDT1, CENPA, CENPC, CENPE, CENPI, CENPL, CENPN, CENPO, CENPP, CENPU, CEP120, CEP128, CEP192, CEP43, CEP44, CEP55, CEP70, CHAF1A, CHEK1, CHEK2, CIP2A, CISD2, CIT, CKAP2L, CKAP5, CLIC4, CLN6, CLSPN, CRHR2, CWC27, DBF4, DCLRE1A, DDX11, DEK, DENND5B, DEPDC1, DEPDC1B, DHRS7B, DIAPH3, DLGAP5, DLST, DNA2, DNTT, DPY19L1, DTL, DTX1, DYNC1I2, E2F2, E2F7, E2F8, EBF1, ECM2, ECT2, EEF1AKMT2, EIF2AK3, ELF5, EME1, EMSY, ERI2, ERN2, ESCO2, ESPL1, ETFDH, EXO1, EZH2, FAM111A, FAM185A, FANCC, FANCD2, FANCI, FANCM, FBXO43, FBXO5, FBXW4, FCMR, FOXM1, FOXO1, FSD1L, G2E3, GALNT10, GAS2L3, GFRA3, GMNN, GNG10, GPSM2, GSTCD, GTSE1, H1-3, H1-5, H2AZ2, HACE1, HAUS2, HELLS, HIRA, HJURP, HLA-DMA, HMGB2, HMGN1, HMMR, HNRNPD, HP1BP3, HROB, HSH2D, HSPA4, IL7, IL7R, ING1, INMT, INO80D, IQGAP3, ITGA6, ITGB3BP, KATNA1, KDM4B, KIAA0586, KIAA1328, KIF11, KIF14, KIF15, KIF18A, KIF20A, KIF20B, KIF23, KIF2C, KIF7, KIFC1, KLHL8, KNL1, KNSTRN, KNTC1, KPTN, LEF1, LIN54, LIN9, LMNB1, LPCAT3, LRRCC1, LRRD1, MAIP1, MAST2, MASTL, MCM10, MCM4, MCM5, MCM8, MELK, METTL4, MIS18A, MIS18BP1, MKI67, MMS22L, MND1, MRE11, MS4A1, MSH2, MTBP, MTFR2, MTM1, MXD3, MYBL1, MYBL2, MYH11, MYO5C, MYRFL, NASP, NCAPD3, NCAPG, NCAPG2, NCAPH, NDC1, NDC80, NEIL3, NEK2, NEMP1, NEURL1B, NIBAN3, NONO, NR1H2, NSD2, NUF2, NUP205, NUP37, NUSAP1, ODAD1, ODF2, OGN, OIP5, OLFM2, OMD, ORC1, OSBPL8, PARD6G, PARPBP, PAX5, PHF19, PIF1, PLK1, PLK4, POLA1, POLE, POLH, POLQ, PRIM2, PRKDC, PRPS2, PRR11, PSMA6, PSRC1, RAB23, RACGAP1, RAD18, RAD21, RAD9A, RALGPS2, RASL12, RBBP8, RBL1, RBMS3, RC3H2, REXO5, RFC3, RFX2, RRM2, RTKN2, RTTN, SACK1D, SAP30, SAPCD2, SAV1, SCLT1, SCN11A, SECISBP2, SFSWAP, SGO1, SGO2, SHCBP1, SINHCAF, SKA1, SKA2, SKA3, SLC16A4, SLC26A8, SLC46A3, SLC7A9, SMC1A, SMC2, SMC3, SMC4, SMC6, SNED1, SP110, SPAG16, SPAST, SPC24, SPC25, STAT2, STIL, STX1A, SUN2, SUPT20H, SYNE2, TACC3, TADA2A, TAPT1, TBC1D32, TCF20, TCFL5, TERF1, TFDP1, TFR2, TGFB3, TICRR, TIMELESS, TIPIN, TMEM245, TMEM94, TMPO, TOP2A, TPX2, TRAIP, TRIM37, TROAP, TTK, UBAP2L, UBE2T, UHRF2, UPF3A, UPF3B, VRK1, VWC2L, WDHD1, WDR62, WNT9A, XRCC2, XRCC5, ZDHHC13, ZGRF1, ZNF43, ZNF445, ZNF449, ZNF567, ZNF596, ZNF790, ZNRF2, ZPBP, ZWILCH

Column: 41467_2022_33140_MOESM5_ESM.xlsx-322320_3_data_set_6842449_rh6lh-MIC_PG_m10
Caption: segregation, we identified pathways that are differentially weighted in each microglia subtype using gene module**2**  Supplementary Data 2
Genes (327): AADACL4, ABCD3, ABHD14A, ABHD3, ACAA2, ACACA, ACBD5, ACKR1, ACTR1B, AGT, AHRR, ALAD, ALKBH7, AMT, ANAPC7, ANKLE1, ANPEP, APC2, APCDD1, APOD, AREL1, ARHGDIG, ASF1B, ASPHD2, ASTE1, ATG101, ATXN7L2, BBS4, BCAN, BHMT, BICD1, BMERB1, BMP5, BOLA3, BPGM, BPIFA2, BTF3, C1QTNF7, C1orf35, C4orf51, C6orf136, C8orf34, CA7, CACHD1, CACNA1B, CACNA1E, CACNB1, CACNB2, CAMK1G, CARMIL2, CBARP, CCDC180, CCL19, CD74, CD99, CDH11, CDH15, CDK5RAP3, CENPK, CFAP20DC, CFAP77, CFP, CHAF1B, CHPF, CHTF18, CIB2, CITED2, CLCN7, CLCNKB, CLEC10A, CLSTN2, CNIH1, CNNM2, CNTN3, COMMD5, COX10, COX16, CPT1C, CREBZF, CSRP1, CST6, DCN, DDB1, DDX39A, DEFB1, DKC1, DLGAP1, DLGAP2, DMAP1, DNAAF10, DNAH11, DNPH1, DOK2, DRC4, DTX3L, DUSP6, EFCAB12, EIF5A2, ELAVL1, ELMOD1, ELP6, ENDOG, ENTREP2, ENTREP3, EPB41L4B, EPC2, EPHA3, EPHB6, ERICH3, ERLEC1, ESRRG, ETFB, FADS1, FAM131C, FAM174B, FBXL15, FILIP1, FN1, FOS, FOXJ2, FPGS, GATA1, GBP4, GCSAM, GDAP1L1, GET3, GFAP, GFY, GGT7, GINS1, GIPC2, GPR137, GPR37L1, GRAMD1C, GRIK1, GTF2H1, GUCD1, HAPLN2, HCFC1R1, HDAC2, HLA-DQA1, HLA-DRB5, HMGCL, HOOK2, HOPX, HOXA9, HSPA9, IDUA, IFT122, IGF2, IGFBP6, IGSF3, IHO1, IMPA2, ITGB4, KHDRBS3, KIAA1217, KLHDC3, KLHDC9, KLHL6, KPNA5, LANCL2, LDB1, LEPR, LIN28B, LRRC25, LUM, MAGT1, MAPKBP1, MCCC2, MECOM, MEI1, MGP, MGRN1, MMP13, MMP16, MPST, MRPL24, MRPL55, MX1, MYG1, MYOC, NAMPT, NBEAL2, NDRG1, NECTIN1, NIM1K, NOM1, NPM2, NPRL3, NRN1L, NSMCE4A, NUP214, NWD1, OLFM3, P3H4, PARVA, PARVB, PDCD11, PDE6D, PDGFC, PDLIM7, PHKA1, PHPT1, PHTF1, PI4KB, PIGT, PIM1, PJVK, PLAT, PLD3, PLGRKT, PLIN4, POFUT1, POLD2, POLDIP3, POLR1E, POLR3E, PPEF1, PPP1R8, PRDM6, PRIMPOL, PRKCD, PSKH1, PSMA5, PSMC3, PTPN21, PYROXD2, RAB22A, RAB32, RANBP17, RBFOX3, RBIS, RFX4, RHBDD2, RHBDL1, RNASE1, RNF146, RPA2, RPF2, RPRD2, RSPRY1, RXRA, RYR3, S100A4, SAFB, SCAP, SCD, SCNN1B, SCRN1, SEL1L2, SESN2, SGK1, SHROOM3, SLC12A4, SLC22A7, SLC35F3, SLC6A1, SLC6A13, SMARCAL1, SORBS1, SP1, SP2, SP4, SREBF1, SREK1IP1, ST6GALNAC4, STPG4, SYNJ2BP, TAMM41, TARBP2, TBC1D20, TBC1D7, TBX15, TECPR1, TEKTIP1, TERF2, TEX10, TIMM13, TINAGL1, TM2D1, TMC6, TMEM132B, TMEM176B, TMEM205, TMEM258, TMEM267, TMEM70, TMEM9, TNK2, TNR, TPR, TRH, TRIM41, TRMT10B, TRPM3, TSKS, TSPAN4, TTBK1, TTC13, TUBG2, TXNRD3, UBA5, UBTF, UEVLD, UQCC2, WDR36, WDR37, WDTC1, WHAMM, WNK2, XPNPEP1, XPO5, YAE1, ZBTB10, ZDHHC3, ZER1, ZMAT1, ZNF136, ZNF235, ZNF267, ZNF276, ZNF593, ZNF711, ZNF770, ZSWIM5, ZWINT

Column: 41467_2022_33140_MOESM5_ESM.xlsx-322320_3_data_set_6842449_rh6lh-MIC_PG_m11
Caption: segregation, we identified pathways that are differentially weighted in each microglia subtype using gene module**2**  Supplementary Data 2
Genes (313): ABCA1, ABITRAM, ACRBP, ACTR3B, ADGRG6, ADRB1, AIFM1, AK5, ALDH3A2, ANKH, ANKRD16, ANP32A, ANXA2, AOC1, AOPEP, AP4M1, APOE, ARHGAP10, ARMH3, ATP6V0D2, AXL, B3GNT8, BAMBI, BMAL2, BMPR1A, C11orf24, C1QA, C1QB, C1QC, C3, CALCA, CALR, CAPN2, CASP8, CAVIN3, CCDC183, CCN4, CD14, CD163L1, CD2, CD63, CD9, CD99L2, CDA, CDC7, CDKN1A, CEBPD, CEP76, CFTR, CHIT1, CLEC2B, CLEC3B, CLEC4E, CMPK2, COA8, COMP, COPB2, COPG1, COXFA4L3, CPZ, CRIM1, CTNS, CTSA, CTSB, CTSC, CTSH, CTSK, CTSO, CTSS, CTSZ, CX3CR1, CXCL8, CYBA, DAAM2, DCSTAMP, DDX54, DEGS1, DGKG, DGKH, DNAAF4, DNASE2B, DOCK1, DPF2, DPT, EBF4, EHHADH, EMP1, ENOX2, ENPP2, EPHB3, EPM2A, ERGIC1, ESPN, EXOC6B, F11R, FAM20C, FBLN1, FBXL7, FCGRT, FGD6, FGL2, FHL2, FIG4, FKBP11, FMO4, FMO5, FNIP2, FNTA, FOLR2, FOSL2, FSHR, FYRD1, GAL, GALM, GALNT11, GAREM1, GATB, GINM1, GM2A, GNPTAB, GOLGA1, HDAC3, HDLBP, HEY1, HGSNAT, HMGCR, HMOX1, HNRNPC, HPS1, HSP90B1, HSPA5, HTRA1, IFNAR1, IGF2BP3, IGFBP2, IGFBP3, IGSF1, IL10, ILDR1, IP6K2, ITGB1, KATNBL1, KCNH8, KDELR2, KLF2, KLHL26, LAMP2, LAP3, LAPTM5, LEO1, LETM1, LGALS3, LILRA4, LIPA, LTC4S, MAML1, MAP3K13, MARCKS, MB, MDC1, METTL26, METTL3, MFSD2A, MGST1, MID2, MIDEAS, MITF, MOB3B, MRS2, MSH6, MYO1B, MYO1C, NAIF1, NDFIP1, NDST1, NDUFS1, NEK4, NFATC1, NFE2L2, NPAS2, NPR3, NRDC, NRP1, NTN4, NYAP2, OS9, OSTM1, P2RY13, PACRG, PANK3, PATL1, PDIA6, PDK4, PGM3, PHLDA3, PI4K2A, PID1, PIK3IP1, PIK3R4, PITRM1, PLAAT3, PLAU, PLEC, PLEKHM1, PLTP, PLXNA2, POLR3F, POMT1, PON2, PPARG, PPFIBP1, PPIP5K1, PPM1H, PPT1, PRICKLE2, PRKAA1, PRLH, PRXL2A, PSD4, PTGR1, PTPRA, PTPRB, PTPRN2, PWWP2A, RAB7B, RABEP1, RAI14, RAMP2, RBM4B, RBMX2, RELL1, RETREG3, RNF169, RNF20, RPN2, RRAGD, RUNDC3B, S100P, SBF2, SCARB1, SCGB3A1, SCN4B, SCPEP1, SDCBP, SERPINA1, SETDB1, SGMS2, SGPL1, SGSM1, SH3BGRL2, SH3GL3, SH3RF2, SIGLEC15, SLC11A2, SLC35D4, SLC38A5, SLC39A12, SLC39A3, SLC9A7, SLC9B2, SLIT2, SMS, SNX30, SNX7, SON, SPIRE1, SPP1, SRSF12, SSR4, STAU1, SUOX, SYNGR2, SYPL1, TAF12, TATDN1, TCP11L1, TENT4A, TEX11, TFRC, TGFB1I1, TGFBI, TIMD4, TIMP1, TMED10, TMEM106B, TMEM132E, TMEM220, TMEM25, TMIGD3, TNFRSF11A, TNS1, TRA2B, TRAF6, TREM2, TRMT61B, TRPC6, TTC39B, UNC5B, UPRT, UROD, USHBP1, VCAM1, VPS45, VTN, WDFY1, WIPF3, WIPI2, YY1, ZFAT, ZFP36L1, ZNF668, ZNF780A, ZNF789

Column: 41467_2022_33140_MOESM5_ESM.xlsx-322320_3_data_set_6842449_rh6lh-MIC_PG_m12
Caption: segregation, we identified pathways that are differentially weighted in each microglia subtype using gene module**2**  Supplementary Data 2
Genes (231): ABCF1, ABHD16A, ACOD1, ADAM15, ADAR, ADCY3, AGA, ALDH6A1, ALG14, ALKBH1, AMFR, ANGPT2, ANGPTL6, ANKMY2, APBB2, APEH, APRT, ARHGAP1, ARPC5, ASPSCR1, ATP7B, B4GALNT4, BOLA1, C9orf72, CACNA1D, CALCOCO2, CARS2, CATSPERE, CATSPERG, CBLL1, CBX4, CCDC124, CD82, CDK5, CEMIP, CERCAM, CGREF1, CHMP2A, CHPF2, CHRNG, CLASRP, CLCC1, CNBD2, COPS6, COX7A1, CPVL, CRLS1, CRTC3, CSGALNACT2, CSTPP1, CUTA, CWC25, CYC1, DDX60, DERL2, DIDO1, DISP1, DLAT, DNAH6, DPH6, DPY19L3, DZIP3, EEF1AKMT3, EIF3K, EIF4EBP2, ELP2, EPDR1, EPG5, EPHA7, EPHB2, ERAP1, ERCC6L, FADS3, FAF2, FAM76B, FBXO21, FIRRM, FKTN, FLNB, FLVCR2, FRZB, GAL3ST4, GFRA4, GLIS1, GNAI3, GNPDA2, GPX7, GRM6, HADHB, HAT1, HAUS5, HBM, HDHD5, HECW1, HEXB, HFE, HLA-E, HNMT, HNRNPK, ICAM3, IWS1, JAML, KAT14, KAT2B, KREMEN1, KSR2, LCLAT1, LENG8, LIPK, LMNA, LRWD1, LUC7L, LY6E, LZTR1, MAP3K19, MAP4K1, MAPRE1, MESD, MILR1, MITD1, MMS19, MORF4L1, MRPL14, MRPL41, MRPS31, MTFR1, MYO7A, NAALADL2, NDUFA9, NEBL, NEK1, NELL1, NEMF, NPLOC4, NR2C2AP, NRDE2, NRF1, NSRP1, NUP160, NUPR2, OBSL1, OCA2, ODR4, OTOS, P4HB, PADI6, PAFAH1B3, PALM, PARP6, PDS5B, PHF10, PHF12, POMK, PPP1R11, PPP1R12C, PPP4R3B, PRDM10, PRDM5, PRPF3, PRR7, PSENEN, PSMA7, PTAR1, PTP4A1, QRICH1, QTGAL, RAB35, RAB39A, RAD1, RAD23A, RAP1B, RARS1, RCHY1, RELN, ROMO1, ROR1, SAP130, SCAMP1, SCG3, SEC61A2, SEMA6B, SEPSECS, SGSM3, SLC16A1, SLC24A4, SLC30A5, SLC35A5, SLC8B1, SMAD5, SMIM7, SNX20, SORCS1, SPACA9, SPOCK2, SRPRB, SSBP1, STAC2, STX1B, STXBP4, SVBP, SWT1, TBC1D31, TCEA3, TGFBR3, TGFBR3L, TLDC2, TMBIM1, TMEM44, TMEM64, TRMT13, TRMT2B, TRPC1, TUFM, UBA1, UBP1, UBXN4, UCHL5, UQCRC1, VIM, VSIG10, WDR3, WDR44, ZBED6, ZC3H4, ZC3H7A, ZCCHC4, ZDHHC15, ZFYVE28, ZNF654, ZNHIT2, ZSCAN22

Column: 41467_2022_33140_MOESM5_ESM.xlsx-322320_3_data_set_6842449_rh6lh-MIC_PG_m13
Caption: segregation, we identified pathways that are differentially weighted in each microglia subtype using gene module**2**  Supplementary Data 2
Genes (152): AADAC, ABCA6, ACSM5, ADAMTSL5, ADAP2, AJAP1, ALPK1, ALS2CL, APPBP2, ARMC2, ARMC9, ASGR2, ASIC2, ATRNL1, BAALC, BBS5, C6orf62, CALCRL, CBLB, CCDC141, CCDC15, CCDC170, CCL16, CD163, CD28, CD36, CILK1, CLCN5, CPNE8, CRPPA, CYP11A1, DAB2, DCPH1, DDX60L, DLC1, DNAAF11, DNM1, DNMBP, DSEL, EOGT, EPAS1, EPB41L3, EPSTI1, ERBB3, ESR1, ETV3L, EYA2, F13A1, FAM13A, FAP, FCHO2, FHL5, FNBP1, GALNT14, GASK1B, GCG, GIMAP8, GNB1L, GRB10, HPGD, HPGDS, HTR2B, IFITM10, IL16, INPP5F, INSIG1, INSR, ITGA8, ITGA9, ITSN1, KCNG1, KCNK1, KLHL41, LAMA2, LCA5, LIMA1, LPAR3, LYVE1, M1AP, MALT1, MAN1A1, MET, MFHAS1, MLANA, MRC1, MS4A4A, MS4A5, MS4A7, MSTN, MTSS1, MTSS2, MUC7, MYO10, MYO5A, NBAS, OAS2, OPRPN, OTOGL, P3H2, PALLD, PANX1, PAPSS2, PARD3B, PDE4D, PDE7B, PMP22, PPM1K, PRKCQ, PRKN, PSD3, PTPRQ, PXK, RAMP1, RENBP, RGL1, RGMA, RGS22, RGS6, RMND1, SDC4, SLC16A10, SLC16A9, SLC19A3, SLC38A6, SMYD3, SNX24, SNX9, SPATA6, SPATC1L, SPATS2L, SPIC, STAB2, STEAP4, STUM, STX3, SULT1B1, SYDE2, SYNJ1, TBKBP1, TBX1, TEKT3, TMEM37, TSHZ3, UACA, UBA3, USP40, VAV3, VEGFC, VSIG4, WWC2, WWP1, ZNF385D

Column: 41467_2022_33140_MOESM5_ESM.xlsx-322320_3_data_set_6842449_rh6lh-MIC_PG_m14
Caption: segregation, we identified pathways that are differentially weighted in each microglia subtype using gene module**2**  Supplementary Data 2
Genes (68): AASDHPPT, ABCB6, ACAD8, ADGB, AFG2A, ALDH5A1, ANAPC5, BEGAIN, C6orf89, CASC3, CCDC175, CCDC78, CELF1, CEP78, CFAP299, CLPX, CSPP1, DNAH9, DOC2B, DPEP2, DRC8, ECT2L, EIF3J, EXOSC5, FKBP4, FNBP1L, GLTP, IDH3G, IFT57, KIAA0513, KIAA1549L, KLHL12, LUC7L3, MCCC1, MPP3, NDE1, NFIB, NUDCD3, PDSS2, PGAP2, PIGX, PKP4, PRMT2, RAD17, RHBDL2, RHOT1, RNF10, SENP2, SOBP, SORCS3, SPAG1, SPG21, SPOCK1, SPSB1, STPG2, SZT2, TMEM168, TMEM170B, TSLIG1, TTLL11, VAPA, WDR59, WNT2B, ZCCHC17, ZFYVE9, ZNF326, ZNF410, ZNF606

Column: 41467_2022_33140_MOESM5_ESM.xlsx-322320_3_data_set_6842449_rh6lh-MIC_PG_m15
Caption: segregation, we identified pathways that are differentially weighted in each microglia subtype using gene module**2**  Supplementary Data 2
Genes (49): AKR1C2, ANK1, ARHGEF37, ARMC8, BLVRB, BTRC, CARD6, CENPH, CR1L, DMTN, EIF2AK1, EPB42, EPOR, FAM117A, FECH, FRRS1, HEMGN, ITM2A, KEL, KMT5A, MBOAT2, OSBP2, PABIR2, PBK, PBX1, PGM2L1, PHLPP2, PLEK2, PSMF1, SEMA5A, SERHL2, SLC22A16, SLC25A21, SLC25A37, SLC4A1, SLFN14, SNCA, SOX6, SPON1, SPTA1, STYX, TMEM63C, TMOD1, TRAK2, TRIM10, TSPAN11, TSPAN33, XPO7, ZNF563

Column: 41467_2022_33140_MOESM5_ESM.xlsx-322320_3_data_set_6842449_rh6lh-OPC_Knn_m1
Caption: segregation, we identified pathways that are differentially weighted in each microglia subtype using gene module**2**  Supplementary Data 2
Genes (974): AAMP, AARS1, ABHD17B, ABHD8, ABTB1, ACHE, ACSL3, ACSL4, ACSL5, ACTR10, ACTR2, ADAMTSL5, ADGRG1, ADGRL2, ADGRV1, ADIPOR1, ADIRF, ADRA1A, AFTPH, AGAP2, AGAP3, AGT, AHRR, AHSA1, AIP, AK1, AKAP11, AKAP12, AKAP13, ALKBH7, AMFR, AMPD2, AMPH, ANK1, ANKRD46, ANKRD9, ANTKMT, ANXA1, ANXA2, AP1G1, AP1S2, AP2A1, AP3M2, AP3S1, APBB1, APLP1, APLP2, APOD, APOE, APOLD1, AQP4, ARF5, ARHGDIA, ARHGEF9, ARL6IP5, ARL8B, ARPC2, ARPC3, ARPP19, ARRB2, ARV1, ASB13, ASB8, ASCL1, ATF4, ATP13A2, ATP1A1, ATP1B1, ATP2A2, ATP2B1, ATP2B2, ATP2B3, ATP5F1B, ATP5F1D, ATP5IF1, ATP5MC1, ATP5PB, ATP6AP2, ATP6V1A, ATP6V1B2, ATP6V1C1, ATP6V1F, ATP6V1G1, ATRX, AURKAIP1, B4GALT6, BAG1, BAG5, BAIAP2, BASP1, BATF3, BCAN, BCL11A, BEX3, BHLHE40, BLVRB, BOLA3, BRI3, BRSK1, BSCL2, BTBD10, BTBD3, BTBD8, BUB3, BZW1, C1QL1, C1QL3, C1orf115, C2CD2L, C8orf88, CA11, CA2, CABP1, CALCA, CALM2, CALM3, CALY, CAMK1, CAMK2A, CAMK2B, CAMK2N1, CAMKK1, CAMKK2, CANX, CAP2, CAPZA2, CAPZB, CBX4, CBX6, CCDC136, CCDC25, CCDC9, CCKBR, CCNI, CCSAP, CCT7, CD164, CD63, CD74, CD9, CDC14B, CDC42EP5, CDIP1, CDK16, CDK17, CDK5, CDKL2, CDKL5, CDKN1B, CDKN2D, CELF3, CELF4, CELSR2, CEP112, CEP15, CEP68, CERK, CFAP36, CHADL, CHMP1A, CHMP5, CHN1, CHRNA2, CIAO2B, CIB2, CIRBP, CIT, CITED2, CKAP4, CKB, CLCN4, CLIP3, CLPP, CLSTN1, CLSTN3, CLTA, CLTC, CLU, CLVS1, CNNM1, CNRIP1, COL4A6, COMMD6, COPS7A, COPS8, CORO1A, COX5B, COX7A1, COX7A2, COX7A2L, COX7B, COX8A, CPE, CPLX2, CPNE7, CREBRF, CRMP1, CRYAB, CSPG5, CTNNB1, CTSB, CTSL, CTTNBP2NL, CUTA, CWC15, CXCL14, CYC1, CYP26B1, CYRIA, CYSTM1, DAD1, DCK, DDX24, DDX3X, DDX5, DEGS1, DHCR24, DHX30, DHX40, DIPK1C, DIRAS1, DIRAS2, DKK3, DLG3, DLX1, DMAC1, DMP1, DNAJB14, DNAJB4, DNAJB6, DNAJB9, DNAJC24, DNAJC27, DNAJC6, DNM1, DOC2A, DPF1, DPM3, DPP8, DPYSL2, DRAP1, DSTN, DUSP1, DUSP8, DYNC1H1, DYNC2I2, EBP, EDIL3, EDNRB, EEF1A2, EEF1E1, EEF1G, EFCAB14, EFHC1, EFHD2, EFR3A, EGR1, EGR2, EGR3, EGR4, EIF1, EIF1B, EIF3K, EIF4G1, ELOC, ELOVL4, EML4, EMX1, ENC1, ENDOG, ENO2, ENPP5, ENSA, EPHX4, EPN3, ERGIC1, ERLEC1, ERMN, ESRRG, ETFB, ETS2, EXTL2, FABP3, FABP5, FAIM2, FAM131A, FAM219A, FAM220A, FAM241B, FAM3C, FAM53C, FAM81A, FAU, FBLN2, FBXL14, FBXL15, FBXW5, FBXW7, FEM1B, FEZF2, FGF7, FHL1, FIS1, FKBP2, FKBP3, FMR1, FNDC5, FNTA, FOLH1, FOS, FOXO3, FRG1, FSCN1, FTL, FYRD1, GABBR1, GABBR2, GABRA1, GABRA4, GABRD, GABRG2, GAD1, GADD45B, GAP43, GATA3, GATM, GDAP1, GDI1, GDI2, GET1, GFAP, GGNBP2, GIPC1, GLB1, GLTPD2, GNAO1, GNAS, GNAZ, GNB1, GOLGA7, GOT1, GPAA1, GPAM, GPBP1, GPI, GPM6B, GPR107, GPR37, GPR37L1, GPRASP1, GPRC5B, GRB2, GRIN1, GRINA, GRK2, GRK3, GTF2H5, GUCY1B1, GUK1, H2AZ1, HACD3, HAPLN4, HAPSTR1, HDHD2, HECA, HEPACAM, HGFAC, HIKESHI, HIPK1, HIVEP2, HLF, HMGCLL1, HOOK3, HPRT1, HRAS, HRH2, HRH3, HS3ST5, HSP90AA1, HSP90B1, HSPA5, HSPH1, HTATSF1, HTR2A, HTR2C, HTRA1, HYOU1, ID2, IDH3B, IFI27L2, IFT22, IGFBP4, IGFBP5, IGIP, INA, ING2, IPCEF1, IPO7, IQCH, IQSEC1, IRAG1, ITGAV, ITGB1, ITM2B, ITM2C, ITPRID2, IZUMO4, JAK1, KBTBD2, KCNA2, KCNC1, KCNC2, KCNC3, KCNC4, KCNMB4, KCTD17, KIDINS220, KIF5C, KIF9, KIFAP3, KLC1, KLF10, KLF9, KNDC1, KPNB1, KRT17, KRTCAP2, L1CAM, LAMP2, LAMTOR3, LANCL1, LAP3, LCMT1, LGALS1, LGALS4, LGI2, LGI3, LHX2, LIG4, LIMK1, LIN7B, LINGO1, LITAF, LMAN1, LMO4, LONRF1, LRRC49, LSM5, LUZP1, LYSMD2, LZTS3, MAF, MAG, MAGED1, MAL2, MAOB, MAP1A, MAP1B, MAP7, MAP7D1, MAP7D2, MAP9, MARCKS, MARF1, MAST3, MAX, MBP, MDH2, MED19, MED21, MED25, MEF2C, METTL9, MFN2, MGST3, MIB1, MIEN1, MKKS, MLC1, MLLT1, MMD, MMGT1, MOAP1, MPP1, MRAS, MRI1, MRPL40, MRPL51, MRPS2, MRPS21, MRPS34, MT3, MTCH1, MTIF3, MTMR14, MTMR9, MTPN, MTUS1, MYG1, MYL12B, MYT1L, MZT1, NAA38, NACAD, NAP1L2, NAP1L3, NAPA, NCAN, NCDN, NCOA7, NDFIP2, NDUFA12, NDUFA13, NDUFA2, NDUFA3, NDUFA6, NDUFA8, NDUFB11, NDUFB2, NDUFB3, NDUFB5, NDUFB7, NDUFB9, NDUFS3, NDUFS5, NDUFS6, NDUFS8, NECAB1, NEFH, NEFL, NEFM, NELL2, NEU4, NEUROD6, NFYC, NGEF, NGRN, NKX6-2, NLGN3, NME1-NME2, NMT2, NOP16, NPC2, NPTX1, NPTXR, NPY, NR1D2, NR1H2, NR2F1, NR4A2, NRIP1, NRIP3, NRN1, NSD2, NSF, NSG2, NUAK1, NUCKS1, NUCLEOLIN, NUDC, NUDT16, NUDT18, NUP88, OAT, OAZ1, OBSL1, OCIAD1, OGFOD3, OLFM1, OPN3, OTUB1, PACSIN1, PAFAH1B2, PAK1, PCBP4, PCDH8, PCDHGA4, PCP4, PCSK1N, PDGFA, PDGFRA, PDIA4, PDIA6, PDP1, PDYN, PDZD11, PEG3, PFDN2, PFKP, PHF10, PHF24, PHPT1, PHYHIP, PIANP, PIBF1, PIGS, PIGT, PINK1, PIP4K2A, PJA2, PKIA, PLAAT3, PLEKHA7, PLEKHB1, PLEKHD1, PLEKHJ1, PLIN3, PLK2, PLLP, PLP1, PNKD, PNPO, POFUT4, POGLUT1, POLR1D, PPA1, PPM1J, PPP1R14A, PPP1R9B, PPP2CB, PPP2R2C, PPP2R5D, PPP3CB, PPT1, PRDM2, PRDX6, PRKACB, PRKAR1A, PRPF19, PRRT2, PSMA1, PSMA4, PSMA7, PSMB1, PSMB2, PSMB3, PSMB5, PSMC3, PSMD1, PSMD13, PSMD2, PSMD3, PSMD4, PSMD7, PSMD8, PSTPIP1, PTGES2, PTGIR, PTK2B, PTP4A1, PTP4A2, PTPN11, PTPN3, PTPRN, PUF60, PURA, PVALB, PXDNL, PYURF, QDPR, QSOX2, RAB10, RAB12, RAB14, RAB15, RAB2A, RAB39B, RAB5IF, RAB6A, RABAC1, RAC3, RAD21, RALBP1, RANBP2, RAP1GDS1, RASSF5, RBFOX3, RBSN, RDH5, RDX, REEP2, REM1, RETREG1, RETREG2, REX1BD, RGS3, RGS4, RGS5, RGS8, RNASE1, RNF11, RNF208, RNF220, RNF6, RNMT, RPH3A, RPL10A, RPL11, RPL18A, RPL23, RPL27, RPL28, RPL35, RPL35A, RPL36AL, RPL38, RPL8, RPL9, RPLP0, RPLP1, RPLP2, RPN2, RPS11, RPS13, RPS15, RPS16, RPS23, RPS25, RPS28, RPS3, RPS5, RRM1, RSRC1, RTN4RL2, RUFY3, RUNDC3A, RUSC1, S100A1, SACS, SATB1, SATB2, SBDS, SCAMP5, SCAND1, SCG2, SCG5, SCGN, SCN1A, SCN1B, SCN2A, SCN2B, SCN9A, SCRT1, SDC3, SDHD, SEC11C, SEC14L1, SEMA7A, SENP5, SERF2, SERGEF, SERINC1, SERPINE2, SERPINI1, SETD6, SETD7, SETD9, SF3B1, SF3B2, SGPP2, SH2D5, SH3GL2, SHISA4, SHOX2, SIDT2, SLBP, SLC12A2, SLC12A5, SLC17A6, SLC1A4, SLC22A17, SLC25A22, SLC25A3, SLC25A46, SLC2A1, SLC30A6, SLC36A1, SLC39A10, SLC39A6, SLC4A3, SLC5A7, SLC60A1, SLC6A15, SLC6A17, SLU7, SLURP2, SMARCA1, SMARCA5, SMC3, SMS, SMYD2, SNAP25, SNAP91, SNCG, SNX10, SNX3, SOCS2, SOD1, SON, SORL1, SOX18, SOX2, SPAG7, SPARC, SPARCL1, SPART, SRI, SRP14, SRPRB, SRSF11, SSB, SSBP3, SSBP4, SSR1, SSR2, SST, SSX2IP, STAC2, STARD10, STARD3NL, STARD4, STEAP2, STIP1, STMN2, STOML2, STRAP, STXBP1, STXBP6, SUCLA2, SUPT5H, SUV39H1, SV2A, SYN1, SYNCRIP, SYNJ1, SYNPO, SYNPR, SYP, SYT1, SYT11, SYT13, SYT4, SYT5, TAF6, TAGLN3, TAMALIN, TBR1, TCEAL2, TCEAL5, TEF, TEKT3, TERF2IP, TEX35, TF, THRA, THUMPD1, THY1, TIMP1, TIMP2, TIPRL, TKFC, TKT, TLCD3B, TM2D3, TMCC2, TMED10, TMED3, TMEM130, TMEM132A, TMEM147, TMEM151B, TMEM160, TMEM178A, TMEM25, TMEM35A, TMEM41A, TMEM47, TMEM59L, TMEM9, TMOD2, TOMM20, TOMM34, TP53INP2, TPRG1L, TRAPPC3, TRAPPC4, TRAPPC9, TRIM2, TRIM3, TRPC3, TSC22D1, TSPAN13, TSPAN2, TSPYL4, TST, TSTD1, TTC3, TTC9, TTC9B, TTI1, TTYH1, TUBA4A, TUBA8, TUBB, TUBB2A, TUBB2B, TUBB4A, TUBB4B, TUBG2, TUFM, TUSC3, TWF2, TXN2, UAP1, UBA1, UBB, UBE2J1, UBE2Q1, UBQLN4, UGP2, ULK1, UQCRB, UQCRC1, UQCRQ, USF2, USP11, USP14, USP22, USP33, USP5, VAMP4, VDAC3, VIP, VMA22, VPS28, VSNL1, VSTM2L, VWA1, WAC, WASL, WDR1, WDR47, WDR82, WLS, WSB2, XPOT, XXYLT1, YPEL5, YTHDF2, YWHAB, YWHAG, YWHAH, YWHAQ, ZBTB38, ZBTB7A, ZC2HC1A, ZC3H14, ZC3H15, ZCWPW1, ZFAND5, ZFP36L1, ZFR, ZFTRAF1, ZIC1, ZMIZ2, ZMYND11, ZNF385A, ZNF428, ZNF483, ZNF579, ZNF593, ZNF687, ZNF770, ZNF777

Column: 41467_2022_33140_MOESM5_ESM.xlsx-322320_3_data_set_6842449_rh6lh-OPC_Knn_m2
Caption: segregation, we identified pathways that are differentially weighted in each microglia subtype using gene module**2**  Supplementary Data 2
Genes (1067): A2M, ABCB8, ABLIM3, ACAD10, ACAD9, ACBD6, ACOT8, ACSM5, ACTN1, ACY3, ADAM18, ADAMTS3, ADAP1, ADAR, ADD2, ADGB, ADGRB2, ADPGK, AEBP1, AFF4, AKAP8, AKTIP, ALDH1A1, ALDH5A1, ALG12, ALKBH1, ALOX12, ALPK1, ANGPT4, ANKEF1, ANKH, ANKRD16, ANKRD27, ANKRD40, ANO1, ANXA4, ANXA6, AP2A2, APEH, APLF, APOA4, AQP11, ARHGAP17, ARHGAP23, ARHGEF40, ARL13A, ARL13B, ARL8A, ARMC10, ARMH3, ARNT, ASB1, ASB16, ASCC1, ASCC2, ASH2L, ASIC1, ASMTL, ASXL2, ATF6, ATG2B, ATG4B, ATG4D, ATP2A1, ATP2B4, ATXN2L, AVIL, AXIN1, AXIN2, AXL, B3GALNT2, B3GNT7, B4GALNT3, B4GALT5, B9D2, BACE2, BAD, BAHCC1, BAIAP2L1, BARD1, BAZ2A, BBOF1, BBS7, BCAP31, BCAR3, BCL7A, BFAR, BHMT, BLZF1, BNC1, BNIP2, BOP1, BPHL, BPTF, BRCC3, BRD1, BRD9, BRIP1, BSG, BUD13, BYSL, C10orf88, C12orf76, C19orf81, C1QA, C1QTNF2, C1orf105, C1orf198, C2, C22orf15, C2orf69, C4orf51, C6orf15, C8orf33, C8orf89, C9orf153, C9orf85, CA5A, CA9, CAAP1, CACUL1, CADM4, CALCOCO1, CAPZA1, CARD11, CARD19, CARS2, CASP4, CASP9, CBFA2T2, CCAR2, CCDC102B, CCDC149, CCDC171, CCDC186, CCDC191, CCDC192, CCDC22, CCDC28A, CCDC88C, CCHCR1, CCNC, CCNL2, CCPG1, CCS, CD14, CD200R1L, CD58, CDC27, CDC42SE2, CDH5, CDK10, CDK13, CDK5RAP3, CDKL1, CDS2, CEP164, CEP250, CEP41, CEP44, CEP95, CERS5, CFAP20DC, CFAP210, CFAP97, CGRRF1, CHCHD7, CHD1L, CHFR, CHPF, CHTOP, CHUK, CIP2A, CISD3, CLCN2, CLIC2, CLIC5, CLIC6, CLMP, CLNK, CLPB, CLPX, CLTCL1, CLVS2, CMTM5, CMTR1, CNBD2, CNST, CNTN2, COG1, COG3, COG7, COL16A1, COL21A1, COL3A1, COL4A5, COL9A3, COMMD1, COMTD1, COPA, COPE, COQ2, COQ5, COQ8B, COQ9, COX11, CPLX4, CPSF3, CR2, CRACD, CREM, CROCC, CRTC1, CRYL1, CRYZL1, CSNK1D, CSPP1, CTDSPL, CTDSPL2, CTSA, CUL2, CWF19L1, CYBRD1, CYP20A1, CYTH1, DCAF10, DCAF4, DCAF7, DCBLD2, DCPS, DCTD, DCTN4, DDB2, DDHD2, DDO, DDRGK1, DDX50, DDX6, DEDD, DEK, DELE1, DENND2C, DENND4B, DEPTOR, DGAT1, DGKE, DHDDS, DHDH, DHTKD1, DHX29, DHX34, DIS3L2, DISP3, DLAT, DLG4, DLG5, DLGAP2, DLST, DMXL1, DNAAF4, DNAJC3, DNAJC8, DNAL1, DNASE2, DNM1L, DNMBP, DPH1, DPY30, DPYSL4, DRC4, DRC8, DUSP11, EAF1, EBF2, ECHDC1, ECI1, EFHD1, EFTUD2, EIF2AK2, EIF2AK4, EIF3E, EIF4A1, EIF4EBP1, EIF4G2, ELAVL1, ELF2, ELOF1, ELP6, EMC6, EML1, ENTPD6, EPHA2, EPS15L1, EPSTI1, ERICH1, ERO1A, ESCO1, ETFBKMT, ETFDH, ETNK2, ETV7, EXOC7, EXOSC4, EXOSC8, F11, FADS3, FAM161A, FAM169A, FAM185A, FAM216A, FAM227B, FBF1, FBXL20, FBXO42, FBXO9, FBXW2, FCSK, FERMT1, FHIP2B, FKBP15, FKBP5, FKBP7, FKTN, FLCN, FLNA, FLNB, FLOT1, FMNL1, FN3KRP, FRMD3, FRMD6, FUBP3, FXR2, G3BP2, GABRP, GALNT18, GAN, GAPVD1, GAR1, GCN1, GEMIN2, GFM2, GFUS, GLI2, GLIPR1, GLIPR1L1, GLIPR2, GMFG, GML, GMPR, GMPS, GNAI3, GNGT2, GNPAT, GOLGA4, GOLGA5, GOLGB1, GOLM1, GOLM2, GON4L, GPATCH2L, GPN1, GPR22, GPS2, GSDMD, GSDME, GSPT1, GSS, GSTO2, GTF2F1, GTF3C1, GTPBP10, GTPBP2, GUCA1C, H2AZ2, H2BC18, HADH, HADHA, HDAC1, HDAC10, HDDC2, HDHD5, HEATR1, HEATR3, HEBP1, HEG1, HELQ, HERC5, HGS, HHAT, HIGD1B, HIPK3, HIVEP3, HLA-DRB5, HM13, HMCN2, HMMR, HMOX1, HNRNPH3, HNRNPM, HNRNPUL1, HOMER2, HOXA7, HOXC4, HOXC9, HPS5, HSD17B11, HSF2, HSF2BP, HSPG2, HTR4, ICE2, ID1, ID3, IFNAR1, IFNGR2, IFT43, IFT46, IFT56, IFT74, IFTAP, IGSF1, IGSF8, IL16, IL20RB, IL2RA, IL6ST, ILKAP, ILRUN, INF2, ING5, INO80D, INPP5B, INTS13, INTS3, INTS8, IP6K1, IPO11, IPO13, IQCB1, IQCE, IQGAP1, IQGAP2, IQSEC2, IQSEC3, IRAK1BP1, IRAK4, IRF8, IRX1, ISL2, ITGA3, ITGB3BP, ITIH5, ITLN1, ITPR3, JMY, JPH1, JUP, KAT2A, KATNAL2, KATNIP, KCNJ6, KCNMB1, KCNQ2, KCTD20, KDM1B, KIAA0513, KIAA0753, KIAA1614, KIAA1755, KLC2, KLF15, KLF6, KLHDC1, KLHDC10, KLHL18, KLHL20, KLHL24, KLHL41, KMT2B, KMT2E, KMT5B, KNG1, KPNA4, KRAS, KREMEN1, KRT80, KY, KYNU, LACTB2, LAMB4, LAMP5, LARP1, LARP7, LARS2, LAYN, LEMD2, LEO1, LIAS, LIN54, LINS1, LMAN2, LMAN2L, LMLN, LMNA, LONP2, LONRF2, LPCAT2, LPIN1, LRFN3, LRRC31, LRRK2, LRSAM1, LSP1, LTAP1, LUC7L3, LY6E, LYSET, LYSMD1, LZTFL1, MACROH2A1, MAD1L1, MALL, MAML1, MAN1A1, MAN2A2, MAOA, MAP2K7, MAP3K13, MAP3K21, MAP3K9, MAT2A, MATK, MBTPS1, MCAT, MDGA1, ME2, ME3, MECP2, MED1, MED14, MEGF8, MEOX2, METTL14, METTL26, METTL8, MFSD1, MFSD11, MFSD8, MIB2, MICAL2, MICU1, MICU2, MIGA1, MINDY2, MKRN2, MKS1, MMRN2, MOB4, MOBP, MOGAT1, MORC3, MORF4L1, MPDU1, MPPE1, MREG, MRPL48, MRPL53, MRPL55, MRPS23, MRPS35, MRTFB, MS4A7, MSI1, MSL2, MTDH, MTF1, MTF2, MTFMT, MTFR1L, MTMR1, MTO1, MTUS2, MTX1, MX1, MYH11, MYLK, MYO1E, MYO3B, MYPN, N4BP1, N4BP2L2, NAA15, NAA25, NAA35, NABP1, NAGA, NAP1L4, NASP, NAT10, NAXE, NBL1, NCKAP5L, NCOA6, NCOR1, NDRG2, NDUFS2, NEB, NECAB3, NECTIN4, NELFA, NEURL1, NFATC1, NFE2L2, NFX1, NFXL1, NHERF1, NHSL2, NINL, NLN, NLRX1, NMBR, NME5, NMNAT3, NOB1, NOD2, NOL10, NOL11, NOP56, NOP58, NQO2, NR2C1, NR2F6, NRDE2, NSMCE1, NSRP1, NSUN4, NSUN6, NT5DC3, NTAN1, NTN4, NTNG2, NUB1, NUDCD2, NUDT14, NUDT19, NUP153, NUP214, NUP35, NVL, NXPE3, OLFML2A, OLFML3, OPRL1, OSTF1, OTUD4, P2RX4, P3H4, P4HB, PACS1, PADI4, PAICS, PALB2, PANX2, PAPSS1, PARP4, PAXIP1, PBLD, PCCB, PDE3B, PDE6A, PDHX, PDIA3, PDK4, PDLIM3, PDXDC1, PFDN1, PFKFB3, PGBD1, PGS1, PHB1, PHF6, PHKA2, PHKG2, PHLDB3, PHTF1, PHYH, PHYKPL, PICK1, PIGH, PIM1, PIP4P1, PIP5K1B, PKM, PKP2, PLA2G15, PLEC, PLGRKT, PLSCR4, PMFBP1, PML, PNPT1, POC1B, POLDIP2, POLR1B, POLR1E, POLR2A, POLR2G, POLR3A, PPARA, PPP1R10, PPP2CA, PPP2R1B, PPP2R2D, PPP5C, PRDX3, PRELID3A, PREPL, PRKCI, PRMT1, PRMT8, PRPF40B, PRPSAP2, PRUNE1, PSMA6, PSMC3IP, PSMC5, PSMD11, PSMD6, PSME3IP1, PSMF1, PSMG2, PSMG4, PTCD2, PTH1R, PTPDC1, PTPMT1, PTPN1, PTPRR, PUM3, QNG1, QSOX1, QTRT1, RAB22A, RAB2B, RAB30, RAB43, RAB4A, RABEP2, RAD17, RAD21L1, RAD54L2, RANBP10, RANBP17, RAPGEFL1, RARG, RASD1, RASGEF1A, RASGEF1C, RAVER1, RBBP8, RBCK1, RBKS, RBL1, RBM19, RBM4B, RBPMS2, RC3H2, RCAN3, RCC1L, RCL1, RDH11, REEP1, REST, REV1, RFC5, RGS10, RHBDL2, RHPN2, RIC3, RMC1, RMDN3, RNASEH2C, RNF122, RNF138, RPA1, RPAP1, RPF2, RPGRIP1, RPL31, RPP30, RPS6KA2, RUFY2, S100A4, S100PBP, SAMD8, SAMSN1, SAP30BP, SARM1, SBK1, SCMH1, SCN4B, SCNN1B, SDF2L1, SEC16A, SEC22C, SEC24B, SEC63, SELENOT, SEMA3F, SERAC1, SERBP1, SERPIND1, SERPING1, SESTD1, SF3A1, SF3B3, SFI1, SFT2D1, SFXN1, SFXN3, SGSM3, SH2B3, SH3GLB1, SHANK2, SHCBP1L, SHISAL1, SHMT2, SHQ1, SIAH2, SIMC1, SIRPD, SIRT1, SIRT3, SLC12A3, SLC19A3, SLC1A5, SLC25A17, SLC25A23, SLC25A33, SLC26A1, SLC26A2, SLC26A6, SLC29A1, SLC29A3, SLC2A10, SLC2A8, SLC30A5, SLC36A4, SLC38A12, SLC39A14, SLC44A2, SLC5A11, SLC9B2, SLF2, SLITRK6, SMAD5, SMG6, SMIM33, SMIM43, SMPDL3B, SMURF2, SNTB2, SORD, SPACA9, SPAG1, SPATA21, SPATA7, SPG7, SPMIP6, SPMIP7, SPRTN, SRPK1, SRSF10, SRSF5, SS18L1, SSH1, ST3GAL3, ST7L, STAG1, STAG3, STAM, STARD8, STAU1, STK24, STK33, STK35, STT3A, STX12, STX1B, STX2, STX7, SUGP2, SUMF1, SUN1, SUPV3L1, SUSD4, SYCE1, SYDE2, SYNE3, SYPL2, SYT12, SYTL4, TAB1, TAF4B, TANGO6, TBC1D13, TBC1D14, TBC1D22B, TBCD, TBL1X, TBX15, TCEANC2, TCF19, TEAD3, TENT4B, TEP1, TET3, TFAP2D, TFCP2L1, TGM1, TGOLN2, TGS1, THBS3, THRAP3, THUMPD2, TIAM1, TIMM13, TIMM22, TIMM23, TIMM44, TJP3, TK2, TLR1, TLR10, TM7SF3, TM9SF4, TMBIM1, TMC1, TMED5, TMEM106B, TMEM116, TMEM120A, TMEM164, TMEM168, TMEM176A, TMEM208, TMEM220, TMEM39A, TMEM54, TMEM67, TMEM68, TMEM80, TMOD1, TMOD3, TMPRSS3, TNFRSF10A, TNFRSF10B, TNFSF8, TNPO2, TNS2, TOMM40, TOP6BL, TPCN1, TPCN2, TPGS2, TPM4, TRIM58, TRMT10B, TRMT2B, TRMT61B, TRPV1, TSHZ3, TSLIG1, TSPAN11, TSPAN33, TSPAN4, TSPYL2, TSTD3P, TTC31, TTPAL, TUB, TUBD1, TUBGCP4, TUFT1, TXLNA, TXNIP, TYROBP, TYW5, U2SURP, UBA5, UBE2G2, UBE2O, UBE2R2, UBN1, UBXN2A, UCHL5, UGT2B4, UNC45A, UNC5B, USH2A, USP16, USP20, VCL, VGLL4, VPS16, VPS26A, VPS45, VPS51, VSIG4, VWA5A, WARS1, WASF2, WBP1, WBP4, WDFY1, WDR25, WDR45, WDR48, WHRN, XPO5, XRCC6, XRN2, YBX1, YEATS2, YIPF4, YIPF5, ZBTB6, ZBTB8A, ZC3H3, ZC3HAV1, ZCCHC2, ZDHHC3, ZER1, ZFC3H1, ZFP37, ZFP69, ZFYVE28, ZMYND19, ZNF106, ZNF14, ZNF157, ZNF214, ZNF232, ZNF250, ZNF280C, ZNF283, ZNF318, ZNF354B, ZNF398, ZNF410, ZNF426, ZNF44, ZNF445, ZNF461, ZNF502, ZNF512, ZNF524, ZNF584, ZNF786, ZNF804B, ZNF823, ZSWIM4, ZUP1, ZWILCH, ZXDC, ZYG11B
